Gene lists read by software from the paper's tables and supplementary files (Rummagene). Names were converted to human gene symbols, whatever the organism studied; row order is not kept.

Genes (59): ABCD4, ABCF1, ACYP1, AKT1, ALAS1, ANKS6, APP, ARCN1, C1QB, CIART, CLEC5A, COA5, COPA, COPB2, DCLRE1B, DECR1, DMAC1, EPB41L3, FAAH2, GAPDH, GUSB, HPRT1, IPO8, KIAA0513, LHFPL2, LUC7L3, MAP7D1, MBIP, MRPL22, MRPL39, MSMO1, MTRFR, MTX2, MTX3, NAE1, NIBAN1, OARD1, OCIAD2, OXSM, PGK1, PIP4K2A, RAB5A, RAP1GAP2, RSPH3, SSH1, SSH2, TBP, TCEAL8, TIGD1, TMEM237, TMEM263, TOMM5, TP53RK, TPD52, TPRKB, TRIP12, ZDHHC23, ZNF706, ZRANB2
Column: fneur-11-00091.nxml--Gene_symbol

Paper: PMC7054450
